Gene lists read by software from the paper's tables and supplementary files (Rummagene). Names were converted to human gene symbols, whatever the organism studied; row order is not kept.

Genes (391): NPEPL1, INHBB, ASF1B, JAK1, SNX5, FABP3, KRT80, NSD2, CTPS1, PARL, ZNRF1, ANAPC2, BCAS1, TMED3, SLC2A10, MED13, PCK2, TNIP1, CTNND2, TJP1, ARHGEF18, MAPKAPK2, SOX9, ACKR3, BMP4, MYOF, CD81, ANP32E, DDAH2, STK24, NRAS, CLCN7, FXR1, SUCLA2, ZWINT, CCND1, TFF1, FOS, ABCG1, GDI2, RIOK2, FAM43A, RET, TIMP3, TPCN1, CYP1A1, DSN1, DSCAM, SLC43A2, HID1, NUMA1, CA12, PSMD6, HNRNPR, RFC3, PYROXD2, GNA13, PCDH10, UBE2I, TMPRSS4, IRX2, PNPLA8, DEGS2, TSPAN15, STC2, CENPH, COX7A2L, MNAT1, GDF15, BCAS4, RAB4A, TEAD3, ACP6, PPP2R2A, MGST2, REEP1, ABHD2, AP3D1, REV1, CTDSP2, POC1B, HM13, PARP16, CGN, SRP72, AGFG1, ATL2, DOP1B, FOXP4, AGAP1, SEMA3F, IGDCC3, OSGIN1, SGK1, AHNAK, POR, ZKSCAN1, DHRS3, RARA, SLC9A8, NRCAM, SLC22A5, CAPN12, CCDC47, GALNT1, PPP3CA, EPAS1, GFRA1, GBE1, RRAGC, DNAJB6, JDP2, INPP5A, CAMK2G, MIDEAS, FLCN, DDX10, OAS1, GNB1L, IRX4, DNAJC15, GTF2IRD1, IDH3A, FLNA, DNAJC12, TRAF4, BATF, BTG1, MICB, FAXDC2, PDS5B, CHD9, PTP4A2, IVNS1ABP, MTSS1, ST14, UPF1, TFRC, OSMR, SH3BP4, FUT8, TPD52L1, ACTN4, TECR, AK3, STK10, TSC22D1, JUP, CDCA7, YPEL2, BRD9, NEDD9, ATP6V1C1, LDLR, FBP1, ARID4B, TMEM9, PPL, PHLDA1, WAC, AKAP1, LMNA, GPD2, TLE3, RRBP1, TRIM16, DNAJA1, GALT, SIGIRR, RLN2, UBE2T, GET4, NMD3, PLXNB2, MRTFB, PFKFB3, TRPS1, MBOAT1, LBR, LIMK2, INF2, BAG5, TBCA, TACC2, MYH14, ATAD2, SLC38A2, SHC2, NR4A2, ZMYND11, BASP1, GEM, ZBTB46, WBP1L, PKMYT1, RND1, BPIFB1, LMCD1, PMEPA1, PSMA3, FZD7, METRNL, REG4, HMGB1, EXT1, STARD13, SREBF1, GTPBP4, GPD1L, SYTL4, SLC39A6, NCOA4, AP1S3, SHQ1, SLC7A2, CCM2L, DDAH1, SEMA4B, GUSB, SGCG, PAWR, GRHL1, DEAF1, USF2, CTSH, HILPDA, BRI3BP, ZFYVE26, FAM53B, RAB3IP, ANKRD13A, ARNT2, DYRK1A, ATF4, PMAIP1, RAB24, AMMECR1, TSPAN13, ELF3, ZNF184, IQSEC1, EXOC4, NQO1, THNSL1, UCHL5, THSD4, ZC3H15, WWP1, ZBTB45, LMNB1, SMG7, H4C3, SRD5A3, NCAPH, CSRNP1, DPP7, ADRA2C, ADGRB2, DEPTOR, GDPD1, CPSF6, CCDC170, ST3GAL1, GLDN, KLF4, PLOD2, SDHA, TMCC1, TOX2, AFF1, ACO2, NHERF1, IL4R, TPBG, RAD23B, SGK3, LHFPL2, NT5C2, PRKAR2B, TWF1, GGNBP2, ATP2A2, CUEDC1, YTHDF3, GART, DCBLD2, FREM2, BHLHE40, ASS1, C6orf141, DTL, MRPL36, KIAA1217, HSF1, ADGRG1, TMPO, TBC1D2, MSX2, SOX3, NBPF1, CTR9, GAA, RHOBTB3, SP3, UGCG, C2CD5, NECTIN2, BAMBI, PALM, UAP1L1, TGFA, RBM18, KHNYN, MACROD1, ASB13, RAP1GAP2, SLC25A24, SUMF1, EIF5, PPP1R13L, UNG, GALNT10, ZBTB38, TSPYL5, PPIF, SCNN1A, SH3BP5, CDCA4, MAP4K3, RMI1, NDRG1, KPNB1, AACS, BCL9L, HNRNPAB, AP1G1, MAFK, OAZ3, BMP7, LYPLA1, E2F6, SEH1L, ANK3, ID1, OXR1, FKBP4, HEY2, PHF10, ABCC3, SIAH2, COPS8, BCL7C, RAB10, NEB, STAM, MB, S100P, RALB, SDC4, ZC3H12A, PRC1, BCL2L1, NRIP1, RXRA, MPPED2, SIGLEC15, THAP12, VRK2, PRDX5, USP32, TASOR2, RERG, GSN, USP15, GOLGA7, ANXA9, CXCL12, HSPG2, ACADVL, EXOC2, CD99L2, CDH26, ABCC5, B3GALNT1, LRPPRC, DNMT1, IGFBP4, STS, CALM1, NANP, FBXW4
Column: 1752-0509-4-170-S8.XLS-A_ChIP-seq-Gene
Caption: with direct ERα binding sites where they are overrepresented with lytic vacuole/lysossome (p = 7.**8**)  Additional file 8Table S4. A. The transcription factors identified in ChIP-seq with predicted binding motifs. B. The transcription factors identified in ChIP-PET with predicted binding motifs. C. The transcription factors identified in MCF7 with predicted binding motifs  Click here for file

Genes (342): RRBP1, GFRA1, RET, H2AC25, BCAS1, RPE, SNW1, TPCN1, SLC2A10, AFF1, FKBP4, ASB13, SGK1, SLC30A5, CUEDC1, PPP3CA, WNK2, NR4A2, PIM1, KIF5B, IQSEC1, ID3, SEMA4B, WASHC4, HIF1A, METRNL, TIPARP, BASP1, ID1, ASCC3, PMEPA1, YPEL2, ZWINT, KRT80, GSN, CALM1, RMND1, STC2, HNRNPM, SLC39A6, ZBTB45, AHNAK, SYNCRIP, ARNT2, COQ4, ABHD3, F11R, PFKFB3, KHNYN, KPNB1, HEXA, AKAP1, HID1, PSAP, SLC5A6, ANXA9, MGST2, KLF7, DNAJB6, NCAPH, PYROXD2, JUP, HNRNPR, CERS2, PAWR, DEGS2, CCDC170, GDPD3, MYC, THNSL1, FBP1, THSD4, IGFBP4, SUMF1, DDIT4, LDLR, DCBLD2, CDCA4, SIAH2, PARL, WDR1, GPRC5C, SLC25A29, NDRG1, PPIF, CD164, SPTSSA, DNAJC12, NQO1, TUSC1, ADRA2C, TRAFD1, SLC38A2, RXRA, DNAJC15, HEBP2, RNF41, OSMR, FOS, SGK3, HACD2, BTD, UGCG, ZNRF1, SLC22A5, IRX4, DHX15, SQOR, ATP2A2, RALGDS, GUSB, B3GALNT1, ACP6, COX7A2L, SP3, PSMA3, NUP35, OXR1, KIAA1217, ACKR3, COPS8, BATF, SEMA3F, TMCC1, RARA, INHBB, ELF3, TPD52L1, RAB26, IRF1, HDDC2, HILPDA, OSGIN1, SRP72, PHLDA1, NMD3, TEAD3, RINT1, SMG7, TAX1BP3, CD63, TMX1, MAP2K2, SAT1, BTG1, PHLDA3, LMBR1, JUNB, DHRS3, JUN, CA2, FUT8, TFF1, SDC4, OAS1, TMPO, GPD1L, TBCA, ARID4B, GNA13, PIK3R3, ANKRD13A, APPBP2, ZKSCAN1, STARD13, SAMD1, SH3BP5, SLC35C1, CCDC47, MISP, RIOK2, IER2, SLC43A2, TBX2, SCNN1A, KLF4, POR, CCPG1, ASF1B, NT5C2, PCK2, TSPYL5, ATL2, DYNLRB2, KRT7, PKIB, SLBP, RRM2, USP32, UBE2T, C19orf33, PLEC, SLC7A2, NANP, CCND1, VEZF1, PPL, BAK1, TNPO1, SNX5, GDF15, IFRD1, MIDEAS, LRPPRC, GPD2, GTPBP4, AP1S3, PPP1R13L, ATF1, NUP155, PPP4R3A, ADGRG1, RHOBTB3, EEF1E1, BAMBI, RAD23B, CBX5, S100P, NUMA1, ZFP36L1, RALB, GDI2, NRCAM, PRKAR2B, UNG, MRTFB, SIGLEC15, AGR2, GBE1, MYOF, CA12, TRAF4, EXOC4, BMP4, RACGAP1, WAC, SGCG, PDCD4, MYO5C, CSNK1G3, AK3, BCL9L, FREM2, TBC1D2, SREBF1, TACC2, CPSF6, ABHD2, TOMM20, PDXK, SSH3, IL4R, PMAIP1, RAB1A, SHLD2, UCHL5, ANAPC2, UGDH, DYRK1A, SLC12A7, WWP1, TSPAN15, PSMD14, DSCAM, TRPS1, MSH6, SLC6A14, ZDHHC7, HSPH1, TNIP1, TLE3, SLC9A8, GNB1L, NHERF1, MED13, ATP6V1C1, DHFR, BMP7, EFNA1, EMC2, VRK2, RAB6C, RFC3, BCL7C, BCL2L1, FANCA, PLEKHA6, DNAJA1, ACTN4, TSC22D1, TMED3, MSX2, TBPL1, TWF1, ELF1, RNGTT, ALG10, BCAS4, TMOD3, PSMD6, CTNND2, LYPLA1, PTPN11, UBE2I, EMP2, KAT5, EXT1, NBPF1, RAB10, DDX55, CTR9, CNDP2, XBP1, NRIP1, RND1, CDCA7, TPBG, CRIP2, MRPL39, PPID, ADAT1, XPOT, SLC25A24, EPAS1, TRIM16, TUFT1, NEDD9, CGN, THAP12, ABCC5, SCAF11, EXOC2, CHD9, TMC6, HES1, FAM43A, GPHN, RBM18, TXNRD1, MELK, MAP4K3, DOP1B
Column: 1752-0509-4-170-S8.XLS-B_ChIP-PET-Gene

Genes (295): GET4, ZBTB45, KRT80, SH3BP4, METRNL, PMEPA1, IRX4, BHLHE40, NBPF1, ACTN4, OSGIN1, MSX2, C2CD5, GAK, FAXDC2, DSN1, ZNF296, TPCN1, SIAH2, DDX10, POC1B, PPL, S100P, CD164, GPD1L, CTSH, ZNRF1, ZFP36L1, JUNB, KHNYN, ZWINT, ABHD2, PCDH10, PDCD4, HSPH1, EXOC4, TRPS1, IGFBP4, MYC, ZC3H12A, RAB17, SHQ1, EXOC2, UBE2I, SAMD1, NUMA1, SLC7A2, ID1, RINT1, MNAT1, BTG1, NECTIN2, USP32, ILF2, LRRFIP2, AKAP1, AGAP1, SLC38A2, SIGLEC15, SLC43A2, ACKR3, BCL2L1, SLC35C1, BATF, CSNK1G3, SLC9A8, MPHOSPH10, GBE1, E2F7, GFRA1, SH3BP5, NPEPL1, WDR1, NEB, NDRG1, GTPBP4, FAM43A, TMPO, BAZ2B, CLDN9, SEMA3F, SLC22A5, CCDC28A, BRI3BP, KIF5B, TACC2, TIPARP, SCUBE2, STBD1, AFF1, NRIP1, PKIB, PTP4A2, TMCC1, HSPA9, NCAPH, GNA13, COX7A2L, STK24, RXRA, SFXN2, PSMD6, SNW1, IER2, WWP1, PHLDA1, STARD13, HM13, CTR9, MR1, SOX9, SGK3, SLBP, HIF1A, JUP, GPRC5C, EIF3I, CUEDC1, STAM, CALM1, INPP5A, CCNG2, BMP7, KPNB1, SLC39A6, LTBR, SGCG, B3GALNT1, EMP2, NPY1R, EPN3, PPIF, TSPYL5, ADRA2C, TFF1, PDE7A, SSH3, LDLR, COPS8, ASB13, STC2, BCAS4, BCAS1, NUP160, LMNB1, TPBG, REEP1, PLEC, RFC4, PEX14, AP2A2, TPD52L1, CXCL12, SREBF1, GDI2, MRTFB, MSH2, METAP2, DSCAM, EEF1E1, JUN, DEPTOR, CRIP2, TRAF4, TRIM16, PIK3R4, FKBP4, SUMF1, HES1, ZDHHC7, GPHN, CTNND2, NGLY1, RHOBTB3, TSC22D1, DNAJC15, PAWR, FANCL, PUS1, TXNRD1, IQSEC1, BAZ1B, CCDC170, FUT8, FOS, SLC25A24, HDDC2, BAK1, TLE3, SQSTM1, WBP1L, GDPD3, TECR, MIDEAS, TBX2, KRT7, CERK, CDK5RAP2, AHNAK, FANCA, RAD54B, WAC, TGFA, ERMP1, CTNNBL1, DDAH2, CYTH3, BAD, ZMYND11, GORASP2, CLDN7, SLC12A7, VRK2, ASCC3, PFKFB3, JAK1, DHX15, IL4R, DYRK1A, ST3GAL1, FBXO30, HCK, CA12, ATP2A2, CARM1, RALB, NEDD9, NMD3, FREM2, EMC2, GPD2, DDR1, CYTH2, TEAD3, BMP4, XBP1, NHERF1, PXN, LAMB2, MYOF, CCND1, RAP1GAP2, MYO5C, RET, PPP3CA, THSD4, DEGS2, SPAG4, TSPAN15, MED13, AGFG1, STK10, RFC3, DOP1B, RASAL1, NAA35, PURB, EXT1, PLOD2, RFC5, ETF1, FOXP4, RAB10, LRPPRC, PPP2R2A, ZFAND3, UPF1, FYTTD1, OXR1, HLA-C, PIM1, NT5C2, C6orf141, BCL9L, NRCAM, DEAF1, COPS4, ABCC5, CBX5, RAB24, ECH1, VEZF1, HSPG2, CAPN12, ZG16B, RARA, ASF1B, ZFP1, CDC42EP4, SDC4, SGK1, GDF15, ARFIP1, PMAIP1, CCDC47
Column: 1752-0509-4-170-S8.XLS-C_ChIP-chip-Gene

Genes (140): TPCN1, CTR9, IQSEC1, SIAH2, BATF, SLC43A2, EXOC4, ACTN4, DEGS2, SUMF1, MYOF, WAC, NRCAM, USP32, SGK3, MSX2, BCL9L, DYRK1A, S100P, PPP3CA, PPIF, COX7A2L, RXRA, DOP1B, NUMA1, CCDC170, STARD13, BMP7, PSMD6, CALM1, GDI2, ATP2A2, SLC25A24, SGCG, KHNYN, EXT1, AFF1, VRK2, TSPYL5, BCAS1, NEDD9, DNAJC15, ABHD2, CCND1, NDRG1, ASF1B, CUEDC1, SIGLEC15, RFC3, DSCAM, NHERF1, ID1, GPD2, ASB13, AHNAK, FAM43A, IL4R, ABCC5, FOS, TPD52L1, UBE2I, IGFBP4, TRPS1, NRIP1, CCDC47, BCAS4, WWP1, EXOC2, TSPAN15, NCAPH, CTNND2, BCL2L1, RARA, SLC7A2, SLC9A8, GFRA1, TACC2, NBPF1, TLE3, FKBP4, TRIM16, STC2, TMCC1, GTPBP4, TPBG, FREM2, KRT80, LDLR, CA12, PMEPA1, NT5C2, IRX4, KPNB1, ADRA2C, GNA13, FUT8, GDF15, PAWR, SEMA3F, ZWINT, MIDEAS, ZNRF1, TRAF4, PFKFB3, GBE1, RALB, MED13, ZBTB45, SDC4, JUP, TMPO, TFF1, METRNL, RAB10, PMAIP1, TSC22D1, SREBF1, SLC22A5, SLC39A6, TEAD3, GPD1L, PHLDA1, RHOBTB3, ACKR3, NMD3, BMP4, SH3BP5, MRTFB, OSGIN1, SGK1, BTG1, OXR1, AKAP1, RET, SLC38A2, B3GALNT1, LRPPRC, COPS8, THSD4, PPL
Column: 1752-0509-4-170-S8.XLS-D_Combine-ID

Genes (15): MYC, NRIP1, BATF, FOXA1, RORA, ZNRF1, SREBF1, MSX2, FOS, PITX2, HES1, RARA, AFF1, SIAH2, TRPS1
Column: 1752-0509-4-170-S5.XLS-Sheet1-Common_genes_lists
Caption: In summary, 40 nodes (Additional file 4, Figure S3A) were identified for ChIP-seq data, **5**  Additional file 5Table S2. The list of common TFs among all three regulatory networks  Click here for file

Genes (79): NPY1R, POLR1B, NUP35, PKIB, NIFK, USP15, PAICS, CDCA7, DTL, SGK1, RIOK2, HCK, ESCO1, MSH2, DDX21, SGK3, CDH26, RGPD8, STC2, HEY2, PPAT, NRIP1, DNAJB14, NOLC1, CDC6, KIF11, FREM2, ABHD2, THNSL1, E2F7, CA12, CCNE2, TRMT10C, B3GALNT1, NAA15, HSPH1, SLC26A2, PLOD2, G2E3, ATAD2, AMD1, SFXN2, CA2, OXR1, TWNK, ABCE1, CAND1, TIPIN, HIF1A, THSD4, DNAJC2, SLC22A5, NOP58, CSE1L, GALNT4, CHML, HSP90AA1, ZFP1, PMAIP1, MLH3, IGFBP4, CENPU, FIGNL1, TIPARP, DEPTOR, FOS, RERG, ZNF600, CEBPZ, RLN2, WASHC4, KLK11, POC1B, AMMECR1, CXCL12, SIGLEC15, HELLS, SYTL4, MYC
Column: 1752-0509-4-170-S7.XLS-A_ChIP-seq-Path_1
Caption: with direct ERα binding sites where they are overrepresented with lytic vacuole/lysossome (p = **7**)  Additional file 7Table S3. A. The five paths for ERα regulated genes identified by DREM analysis in ChIP-seq data. B. The five paths for ERα regulated genes identified by DREM analysis in ChIP-PET data. C. The five paths for ERα regulated genes identified by DREM analysis in ChIP-chip data  Click here for file

Genes (131): PDS5B, FKBP4, MELK, DDAH1, SP3, MYO5C, IDH3A, NETO2, RET, FBXO5, GPD2, NSD2, ANP32E, METAP2, NUP155, RFC4, SLC7A1, C2CD5, SLC39A6, LRRFIP2, FHL1, HPRT1, ALG6, MCM6, MCM4, CTPS1, PPIF, NUP54, CSTF3, TFF1, NMD3, NIP7, GMNN, CHUK, TNFRSF10C, NRCAM, SMARCA5, SCAMP1, FANCL, SUZ12, AP1S3, EIF1AX, SCYL2, HMGB2, YWHAH, CCNA2, MCM3, RFC3, DHFR, TGFA, TMPO, AP3M1, LMNB1, UBE2T, RNF138, GMFB, SEH1L, AGR2, PBK, GFRA1, TYMS, LRR1, GPX8, KNTC1, PUS1, CENPI, POLA1, VRK2, TBPL1, PDE7A, RRM1, FKBP5, POLA2, SHCBP1, NUP160, RSRC1, HSPD1, KIF2A, SIAH2, TPD52L1, PRPS2, TCF19, NEK4, HADH, PSIP1, STARD13, ASF1B, EXOC5, ZNF680, TNPO1, EXOSC9, NDC80, BARD1, ZBTB38, UGCG, FNDC3A, SLC25A40, ELF1, OSMR, MASTL, UCHL5, TCERG1, SLC16A7, PTBP3, SLC6A14, TOP2A, SCAF11, TFRC, MSH6, AFF1, FANCI, SRP72, RB1, XPOT, SOX3, CTNNAL1, SAXO6, RRM2, DEK, HACD2, RFWD3, SUPT16H, NCAPH, PCP4, ANLN, ZNF430, RAD54B, TTF2, CENPH, CCDC14, CBX3
Column: 1752-0509-4-170-S7.XLS-A_ChIP-seq-Path_2

Genes (197): UGDH, GRHL1, GMPS, TCEA1, FEN1, DCK, ZNF12, TMEM123, DDX10, NCKAP1, TWSG1, NAE1, RSL1D1, XBP1, UBXN4, YBX1, DCLRE1B, ADD3, RHOBTB3, SYNCRIP, EMC2, CDCA5, NPM1, PPID, RAD21, WWP1, UCK2, MTHFD1, MAP4K3, ZC3H14, E2F6, TRA2B, PRPF18, RBM39, ARMC1, FADS1, DNAJC9, DCBLD2, GEM, VPS35, SLC7A2, MBOAT1, FBXO30, SHLD2, TRPS1, FYTTD1, DDX20, RAD23B, ADAT1, MYOF, ZC3H8, RINT1, SRSF2, ZMYND11, CCDC47, UBA2, GLO1, LDHA, SETX, FANCA, CHD9, CSNK1G3, HNRNPH1, LIG1, SRSF7, ANK3, MIS12, MFN1, GNA13, SNX5, RACGAP1, ABHD3, AGFG1, EIF5, MYEF2, DSCAM, ELP2, GPHN, TPBG, MRPS10, SLC30A6, TMX1, BRI3BP, PARP2, NUP153, DLG3, MTR, DKC1, PRC1, ZNF184, RPE, MACF1, BCAS2, UBQLN1, NUDT21, CCNB2, SLBP, GET1, MRPL3, MCM2, PPP1CB, SPAG5, IVNS1ABP, HNRNPA2B1, HSPA8, EEF1E1, FH, CCT5, ATP6V1C1, USP8, SYAP1, LRPPRC, DLD, PPP3CA, TBK1, RAB18, RB1CC1, CSPG5, PPP2CA, DNMT1, BAZ2B, BAZ1B, VPS37A, RAPH1, SERBP1, ZWINT, PIGW, TCP1, WDR3, HDAC2, DNAJA1, MYCBP, AGPAT5, ZMPSTE24, UNG, GART, API5, MOB4, CBX5, PDCD4, ACAP2, PRKAR2B, PNPLA8, NGLY1, ZNF33B, SLC25A24, GPATCH4, GEMIN5, CTR9, TAF9, BAG5, ASCC3, ZNG1A, CNOT8, PLCB1, PPP4R3A, DHX15, GBE1, ZC3H15, MED13, RFC5, SLC38A2, CUL4B, SSB, SENP1, PJA2, IFRD1, SMC1A, IARS1, GPALPP1, EIF5B, RNGTT, KIF5B, MPHOSPH10, NT5C3A, CALM1, FXR1, ZNF239, NAP1L1, UBE2V2, THAP12, NXT2, HNRNPH2, NUP88, MCM7, DDX46, SUCLA2, MAPK9, SEC63, ARID4B, ATF1, PKMYT1, SSR1, GTPBP4, MRPL39, STK26, CYCS
Column: 1752-0509-4-170-S7.XLS-A_ChIP-seq-Path_3

Genes (207): ITGA3, UBE2I, APOBEC3B, ZNF579, GALT, MID1IP1, CGN, STBD1, POLL, ID1, SRPX, INHBB, UBE2L6, HMGCL, DNAJC4, SEMA4B, POR, SYNGR3, ZGPAT, MYH14, GDPD3, BEX4, IGDCC3, STK10, CSNK1D, MSX2, PNKP, VPS18, HSPG2, SCN1B, ECHDC2, METRNL, TMPRSS4, KHNYN, IRF1, LHFPL2, SIRT2, ZDHHC7, RAP1GAP2, CAPN1, GALNT10, TBX2, SUMF1, TRIM16, GPR108, RAB3D, TLE2, IL4R, ATOSB, PHC2, CRY2, HES1, SH3BP4, GTF2IRD1, ZFYVE1, DCAF11, DEAF1, CLDN7, HEXA, PPP1R13L, TSPYL2, SDC4, SLC17A5, MYCL, LGALS3BP, BRI3, AJUBA, RHOV, CYTH2, PARP12, MYADM, GATA2, CTSA, VEGFB, BHLHE40, MACROD1, CCNG2, SLC6A8, TIMP3, PDLIM1, SUN2, PHLDA3, SSH3, PMEPA1, DDAH2, ID3, TNIP1, PGLS, NDRG2, ANXA9, TMC4, RHOC, GAS2L1, NEDD9, GLIS2, ACKR3, CLCN7, FLCN, HACL2, ABCC3, ABCC5, TNFAIP1, TGFBI, TFE3, SPRY1, FAM89B, RASAL1, LTBR, PTK6, S100P, PFKFB3, ACP6, FCSK, RAB24, ZMYM3, CDH3, TMC6, CBX6, OAZ3, RAB43, COL9A2, ALAS1, PITPNM1, MKNK2, CTSL, TRAF4, ADRA2C, ANXA6, BCAS1, TSPAN1, HDAC5, CERK, AKAP8L, GAA, EPN3, UAP1L1, SAT1, ZG16B, BATF, SLC9A8, GUSB, PLXNB2, SELENBP1, MARVELD1, NUCB1, PHF1, NUMA1, TEAD3, H2AC25, CYB561D1, SESN2, TACC2, FAM53B, HLA-C, EXT1, CYTH3, FEZ1, S100A14, WHR1, TRIB3, CLSTN1, HDHD3, SLC43A2, SHC2, SLC9A1, ZNF296, ERBB2, IER2, SLC25A23, CAPS, PLEC, CTSH, BAMBI, INPP5A, SEZ6L2, RPRM, ARNT2, L1CAM, CNDP2, LRP10, PINK1, ZNF467, DPP7, SLC67A1, BMP7, CAMK2G, DNAJB2, PXN, OSGIN1, AHNAK, TUFT1, TMEM9, USF2, CNP, KRT80, JUNB, SPINT1, HLA-A, SURF1, SREBF1, BCAS4, IFI6, GDF15, BCL7C, LIMK2, FBXW4, GRN
Column: 1752-0509-4-170-S7.XLS-A_ChIP-seq-Path_4

Genes (78): ZBTB46, HILPDA, OAS1, LAMB2, CYP1A1, SERPINB1, CYP4B1, PPL, TENT5B, FAM43A, SAT2, CDKN2C, SCNN1A, ABCG1, MXD4, FZD2, SERHL2, CLDN9, WDR13, LMCD1, VAMP5, BAK1, IFI27, CTNND2, GRB7, NYNRIN, ITPKC, IL1R1, B3GALT4, EPAS1, LYPD1, SPAG4, EFNA1, CTSF, TRAFD1, KIAA1217, TNFAIP2, KRT7, GPRC5C, ZFYVE19, BCL2L1, PLLP, JDP2, OASL, DDIT4, FBXO6, PKIG, IRF9, ELF3, CASP9, MVP, BMF, ANG, TBC1D2, MB, IFI35, RTL5, SOX9, CSRNP1, UPK1A, UBXN6, RND1, GPER1, REG4, ST3GAL1, SH2D3A, DYNLRB2, TSC22D3, DHRS3, DBP, GLDN, NDRG1, IRF7, FRAT1, ANKRD35, RAB26, TP53INP2, RASD1
Column: 1752-0509-4-170-S7.XLS-A_ChIP-seq-Path_5

Genes (81): PMAIP1, HSP90AA1, SGK3, KIF11, B3GALNT1, CA2, ATAD2, NAA15, CEBPZ, DNAJB14, THSD4, POC1B, DTL, CDH26, IGFBP4, CHML, SLC6A14, NRIP1, E2F7, SLC22A5, DNAJC2, USP15, MSH2, HELLS, CSE1L, PAICS, SLC26A2, TWNK, FIGNL1, SGK1, CXCL12, NPY1R, SIGLEC15, NUP35, DDX21, ZNF600, NIFK, AMD1, RIOK2, NOLC1, FOS, MLH3, KLK11, PKIB, GALNT4, TRMT10C, SFXN2, HIF1A, PPAT, HSPH1, FREM2, AMMECR1, CDCA7, PLOD2, ZFP1, CA12, TIPARP, MYC, ESCO1, POLR1B, CENPU, ABCE1, ZNF680, WASHC4, HCK, CCNE2, OXR1, DEPTOR, RLN2, ABHD2, CAND1, RERG, SYTL4, RGPD8, TIPIN, STC2, CDC6, G2E3, NOP58, THNSL1, HEY2
Column: 1752-0509-4-170-S7.XLS-B_ChIP-PET-Path_1

Genes (129): DEK, NSD2, VRK2, TOP2A, FBXO5, HACD2, IDH3A, UCK2, EXOSC9, MCM6, TFF1, SLC25A40, HPRT1, NUP54, RRM2, ZBTB38, CCNA2, SHCBP1, KIF2A, SOX3, GPD2, CCDC14, SMARCA5, CTNNAL1, FKBP5, CSTF3, RNF138, AP1S3, RB1, RSRC1, NIP7, MCM4, LMNB1, NXT2, NEK4, NUP155, BRI3BP, RFC4, PCP4, TMPO, POLA1, LRR1, SCAF11, HMGB2, STK26, RRM1, PRPS2, SUZ12, FHL1, RFC3, AGR2, HADH, NRCAM, PTBP3, ZNF430, TFRC, ANLN, RPE, RFWD3, CTPS1, UCHL5, PBK, DHFR, TCF19, POLA2, CENPH, DDAH1, AP3M1, TPD52L1, ALG6, CBX3, NMD3, SP3, METAP2, LRRFIP2, SRP72, OSMR, SEH1L, SUPT16H, GFRA1, PPIF, PDS5B, MASTL, NDC80, NETO2, BARD1, STARD13, EXOC5, EIF1AX, MSH6, TYMS, SLC7A1, KNTC1, FANCI, SAXO6, TGFA, SLC16A7, PDE7A, TTF2, SCAMP1, ASCC3, MCM3, NUP160, FKBP4, TBPL1, FANCL, ASF1B, ANP32E, TNPO1, UBE2T, MELK, HSPD1, GMFB, YWHAH, FNDC3A, GPX8, PUS1, GMNN, CSNK1G3, PSIP1, TNFRSF10C, SLC39A6, RAD54B, NCAPH, CENPI, C2CD5, CHUK, TCERG1, SCYL2
Column: 1752-0509-4-170-S7.XLS-B_ChIP-PET-Path_2

Genes (197): TCEA1, RAB18, TMX1, FEN1, ZMYND11, PNPLA8, GLO1, CBX5, PIGW, CNOT8, SLBP, API5, PKMYT1, NT5C3A, DNAJA1, HNRNPA2B1, SSB, RFC5, PPP3CA, MYCBP, SHLD2, MAPK9, ATF1, MRPL3, EIF5, DLD, MFN1, IARS1, UGDH, PPP4R3A, ANK3, DCBLD2, DHX15, VPS35, SETX, TWSG1, FANCA, ELF1, CDCA5, AFF1, USP8, ACAP2, UBXN4, DDX10, RHOBTB3, NAP1L1, ZNF12, CCNB2, TPBG, PPP1CB, PDCD4, YBX1, GMPS, PRKAR2B, GPATCH4, DLG3, SRSF2, NUP88, MTHFD1, PLCB1, RAD23B, RINT1, SERBP1, SUCLA2, PARP2, GET1, GPHN, TAF9, CHD9, DCK, UBA2, SSR1, CCT5, BAG5, TCP1, NGLY1, BCAS2, DDX20, GTPBP4, VPS37A, SLC38A2, PPID, UNG, UBQLN1, DKC1, TMEM123, ZNG1A, LRPPRC, ZC3H8, ATP6V1C1, IFRD1, SLC7A2, UBE2V2, MAP4K3, LDHA, SPAG5, IVNS1ABP, MPHOSPH10, TRPS1, MRPL39, FH, PRC1, SRSF7, NCKAP1, DNAJC9, GEM, E2F6, GPALPP1, UGCG, RB1CC1, RBM39, SEC63, ARMC1, MYOF, WWP1, RAD21, NUP153, LIG1, EIF5B, SENP1, HNRNPH1, ZC3H14, DNMT1, DDX46, THAP12, MCM7, MYEF2, CALM1, NUDT21, TBK1, XBP1, CYCS, ZMPSTE24, PPP2CA, ADAT1, MYO5C, KIF5B, GNA13, FXR1, GRHL1, RAPH1, BAZ1B, PRPF18, SLC30A6, SYAP1, FYTTD1, ABHD3, RET, SIAH2, GBE1, ELP2, SYNCRIP, XPOT, DSCAM, CUL4B, FBXO30, ZNF184, GART, SNX5, HDAC2, BAZ2B, NPM1, MRPS10, AGFG1, RSL1D1, NAE1, ZNF239, CTR9, ARID4B, HSPA8, DCLRE1B, ZC3H15, GEMIN5, ADD3, MED13, MCM2, RNGTT, ZWINT, PJA2, MTR, CCDC47, WDR3, HNRNPH2, MBOAT1, SLC25A24, FADS1, MIS12, CSPG5, AGPAT5, RACGAP1, ZNF33B, EEF1E1, MACF1, EMC2, MOB4, SMC1A, TRA2B
Column: 1752-0509-4-170-S7.XLS-B_ChIP-PET-Path_3

Genes (207): ID1, AJUBA, TUFT1, AHNAK, CYTH2, MKNK2, TMPRSS4, FAM89B, GATA2, DCAF11, GRN, PHC2, MSX2, POR, PPP1R13L, HSPG2, MACROD1, CAMK2G, TACC2, CBX6, PHLDA3, METRNL, INPP5A, FAM53B, LIMK2, HES1, TRAF4, ZDHHC7, CAPN1, BRI3, IGDCC3, CTSA, ATOSB, PARP12, ITGA3, ANXA9, ZNF579, TLE2, DPP7, UBE2L6, OSGIN1, OAZ3, CYTH3, LTBR, SLC9A1, CNDP2, ANXA6, PXN, TMEM9, FCSK, SDC4, RHOC, SLC25A23, STBD1, EXT1, TEAD3, SHC2, KRT80, BCL7C, ECHDC2, DDAH2, RPRM, SLC43A2, TSPYL2, UBE2I, CAPS, BCAS1, NUMA1, SLC9A8, COL9A2, GLIS2, HACL2, VPS18, SUN2, RAB3D, SPINT1, PHF1, PGLS, SIRT2, UAP1L1, GALNT10, S100A14, CTSH, RAB43, PTK6, CGN, ARNT2, SEZ6L2, SYNGR3, BATF, FLCN, RAB24, DNAJC4, CNP, CDH3, SH3BP4, LRP10, CLDN7, SRPX, TMC6, NUCB1, SSH3, SREBF1, GPR108, BCAS4, STK10, CTSL, GTF2IRD1, DEAF1, TGFBI, IFI6, MYCL, HMGCL, CCNG2, IER2, GUSB, HDAC5, EPN3, TIMP3, TFE3, LGALS3BP, NDRG2, PNKP, VEGFB, GAS2L1, NEDD9, ADRA2C, ZG16B, ZGPAT, LHFPL2, TRIB3, POLL, ERBB2, CLCN7, BHLHE40, GALT, BAMBI, TMC4, ID3, SPRY1, INHBB, SAT1, SLC67A1, TNFAIP1, CYB561D1, SLC6A8, BEX4, MID1IP1, RAP1GAP2, USF2, ABCC3, HEXA, PINK1, GAA, FEZ1, SUMF1, IL4R, GDPD3, ACP6, L1CAM, SLC17A5, ALAS1, ZFYVE1, CSNK1D, MYADM, CRY2, TRIM16, BMP7, RASAL1, ZNF296, ABCC5, GDF15, SELENBP1, AKAP8L, MYH14, PITPNM1, TBX2, SCN1B, PMEPA1, PDLIM1, SEMA4B, ZNF467, SURF1, HLA-A, SESN2, HLA-C, HDHD3, JUNB, TSPAN1, RHOV, S100P, DNAJB2, NDRG1, PLEC, H2AC25, ZMYM3, APOBEC3B, PLXNB2, IRF1, KHNYN, PFKFB3, MARVELD1, FBXW4, ACKR3, CLSTN1, WHR1, TNIP1
Column: 1752-0509-4-170-S7.XLS-B_ChIP-PET-Path_4; 1752-0509-4-170-S7.XLS-D_Combine-Path_4

Genes (78): SCNN1A, PPL, BCL2L1, DBP, MXD4, LYPD1, RTL5, OASL, REG4, KIAA1217, BMF, IFI27, PKIG, EPAS1, OAS1, MVP, UBXN6, LMCD1, ZBTB46, IL1R1, IRF7, IFI35, TSC22D3, CERK, CYP4B1, VAMP5, TP53INP2, NYNRIN, SPAG4, B3GALT4, MB, ANKRD35, FRAT1, BAK1, DDIT4, GRB7, CASP9, ST3GAL1, JDP2, ABCG1, FBXO6, FZD2, RAB26, TENT5B, TNFAIP2, SERHL2, PLLP, DHRS3, ITPKC, RND1, SH2D3A, DYNLRB2, CTSF, CSRNP1, WDR13, SAT2, IRF9, KRT7, SERPINB1, ZFYVE19, CLDN9, CDKN2C, HILPDA, GPER1, FAM43A, ELF3, LAMB2, GPRC5C, RASD1, TBC1D2, GLDN, CTNND2, SOX9, UPK1A, EFNA1, ANG, CYP1A1, TRAFD1
Column: 1752-0509-4-170-S7.XLS-B_ChIP-PET-Path_5; 1752-0509-4-170-S7.XLS-D_Combine-Path_5

Genes (79): OXR1, KIF11, TIPIN, RERG, KLK11, NIFK, NUP35, RLN2, DNAJB14, DTL, WASHC4, CHML, SYTL4, SGK1, E2F7, CDC6, CA2, ABCE1, PLOD2, CAND1, CEBPZ, TRMT10C, USP15, HELLS, CDCA7, SFXN2, THSD4, GALNT4, POLR1B, RGPD8, TWNK, FREM2, DEPTOR, NPY1R, ZFP1, SLC22A5, SIGLEC15, PKIB, MYC, TIPARP, NAA15, NRIP1, ABHD2, ESCO1, MSH2, DNAJC2, B3GALNT1, FIGNL1, PPAT, IGFBP4, FOS, G2E3, HSPH1, TNFRSF10C, PMAIP1, HCK, SLC26A2, CXCL12, AMMECR1, THNSL1, CCNE2, CDH26, NOLC1, HEY2, SGK3, POC1B, NOP58, CSE1L, AMD1, CYP1A1, HSP90AA1, CENPU, DDX21, ZNF600, STC2, CA12, ATAD2, HIF1A, MLH3
Column: 1752-0509-4-170-S7.XLS-C_ChIP-chip-Path_1

Genes (127): CCDC14, NSD2, EXOSC9, EXOC5, PDE7A, SP3, TNPO1, RRM1, PBK, SLC16A7, GFRA1, ASF1B, HPRT1, PCP4, AP3M1, DEK, MCM6, RSRC1, GPD2, NEK4, UCHL5, NUP160, SUPT16H, ASCC3, KIF2A, RIOK2, NIP7, PRPS2, ZNF680, SCAF11, OSMR, NMD3, HSPD1, DHFR, HMGB2, FKBP5, MSH6, PDS5B, ANLN, POLA1, NDC80, CBX5, TFRC, AP1S3, FKBP4, MELK, LRRFIP2, TMPO, FHL1, ANP32E, FANCI, NETO2, SMARCA5, GMNN, NCAPH, RNF138, DDAH1, TGFA, BARD1, RAD54B, SLC25A40, SCYL2, SHCBP1, SLC39A6, YWHAH, TTF2, CCNA2, RRM2, KNTC1, LMNB1, RFC3, TFF1, FBXO5, SLC7A1, STARD13, METAP2, SOX3, POLA2, IDH3A, RFWD3, LRR1, CTPS1, SEH1L, CHUK, GPX8, PPIF, TOP2A, RFC4, PUS1, C2CD5, ZBTB38, TYMS, VRK2, CTNNAL1, NUP155, NUP54, UBE2T, SLC6A14, HADH, AGR2, CENPI, FANCL, CBX3, MASTL, TCERG1, SAXO6, ZNF430, EIF1AX, PTBP3, PSIP1, HACD2, SCAMP1, RB1, FNDC3A, MCM4, SUZ12, XPOT, ALG6, MCM3, PAICS, TPD52L1, TBPL1, CSTF3, TCF19, SRP72, CENPH, NRCAM
Column: 1752-0509-4-170-S7.XLS-C_ChIP-chip-Path_2

Genes (202): PIGW, MFN1, ATF1, MIS12, CCT5, ZWINT, TMEM123, EEF1E1, UBXN4, NUP153, BRI3BP, ZNF12, IVNS1ABP, DCBLD2, RAD23B, ZMYND11, DHX15, DDX10, LDHA, CNOT8, AFF1, MYOF, VPS35, UBE2V2, NAP1L1, PRC1, SLBP, ZNF184, PKMYT1, CYCS, TPBG, SLC38A2, HNRNPH1, MTR, NT5C3A, HNRNPH2, PDCD4, SLC7A2, CHD9, ZNF239, RFC5, UGCG, GBE1, GMFB, UBQLN1, RAPH1, CSPG5, MAPK9, FH, SLC30A6, TRPS1, UCK2, SERBP1, CDCA5, MYEF2, SIAH2, GRHL1, STK26, TWSG1, YBX1, DNMT1, GPHN, PJA2, ARID4B, GNA13, NUDT21, ELF1, FANCA, DNAJA1, RET, MCM7, BAG5, DDX20, PRKAR2B, E2F6, ZNG1A, SUCLA2, SNX5, FADS1, RSL1D1, BAZ1B, GMPS, RHOBTB3, RAD21, GLO1, ATP6V1C1, PPP2CA, SRSF2, FEN1, SLC25A24, GET1, ADAT1, MRPL39, TCP1, RNGTT, SETX, AGFG1, NGLY1, SYAP1, MAP4K3, PPP1CB, UNG, PPP4R3A, UBA2, NUP88, NXT2, DSCAM, FYTTD1, ARMC1, ZMPSTE24, PRPF18, DKC1, SSB, PARP2, IARS1, MYO5C, PPID, MACF1, DCLRE1B, RBM39, SHLD2, EIF5, HNRNPA2B1, GEMIN5, CALM1, ABHD3, LRPPRC, RB1CC1, MOB4, USP8, MPHOSPH10, NPM1, SSR1, MCM2, DLD, TRA2B, MTHFD1, CCNB2, DLG3, SMC1A, UGDH, RPE, GART, ADD3, RACGAP1, BCAS2, CCDC47, GPATCH4, ZC3H8, TAF9, MYCBP, MRPS10, EIF5B, TBK1, LIG1, ZNF33B, IFRD1, RINT1, GTPBP4, ZC3H15, AGPAT5, MED13, WWP1, RAB18, DCK, TCEA1, SEC63, SENP1, PLCB1, VPS37A, CSNK1G3, NCKAP1, CUL4B, SRSF7, FBXO30, GPALPP1, ANK3, ACAP2, HSPA8, MRPL3, HDAC2, SPAG5, PNPLA8, WDR3, XBP1, TMX1, THAP12, DDX46, FXR1, MBOAT1, ZC3H14, SYNCRIP, DNAJC9, ELP2, EMC2, PPP3CA, NAE1, BAZ2B, API5, KIF5B, GEM, CTR9
Column: 1752-0509-4-170-S7.XLS-C_ChIP-chip-Path_3

Genes (191): CYTH3, POLL, BHLHE40, LIMK2, NUMA1, CGN, H2AC25, CAPS, CCNG2, DNAJC4, TLE2, RAB43, ACP6, MYADM, STK10, PNKP, TRIM16, GRN, DDAH2, SLC25A23, INHBB, POR, SSH3, WHR1, HSPG2, ID1, MYCL, TMC6, FEZ1, DEAF1, GLIS2, APOBEC3B, LGALS3BP, GAS2L1, GALNT10, IRF1, SRPX, SIRT2, PARP12, UAP1L1, PGLS, INPP5A, ITGA3, CYB561D1, PPP1R13L, HLA-C, TMC4, SLC9A8, CYTH2, OSGIN1, LTBR, BCL7C, TUFT1, HMGCL, PLEC, FLCN, GALT, VEGFB, RHOC, BCAS4, MKNK2, SEMA4B, CAPN1, TFE3, EXT1, DNAJB2, FAM89B, CLDN7, GTF2IRD1, SDC4, BRI3, TBX2, CRY2, SPRY1, MYH14, RPRM, SPINT1, EPN3, OAZ3, TSPYL2, HDAC5, SELENBP1, JUNB, SUN2, TMEM9, ZFYVE1, ALAS1, L1CAM, SLC17A5, BAMBI, TNIP1, SUMF1, SYNGR3, SHC2, IER2, LRP10, GATA2, CLSTN1, SAT1, TRIB3, AHNAK, STBD1, PINK1, SLC9A1, ADRA2C, MSX2, SEZ6L2, CBX6, PITPNM1, RASAL1, USF2, ACKR3, CLCN7, IGDCC3, PTK6, ZG16B, NEDD9, HES1, PFKFB3, S100A14, BEX4, ZGPAT, CNDP2, BATF, ARNT2, CTSL, SESN2, CTSA, PDLIM1, ZMYM3, FCSK, TEAD3, ANXA6, FBXW4, GDPD3, ABCC5, SH3BP4, PHF1, GAA, NDRG2, ABCC3, PHLDA3, TMPRSS4, HEXA, PMEPA1, BCAS1, DCAF11, RAP1GAP2, ECHDC2, TIMP3, BMP7, SLC6A8, S100P, SLC43A2, PLXNB2, ID3, METRNL, NUCB1, IFI6, IL4R, GUSB, CTSH, TACC2, RAB24, TNFAIP1, ZNF579, MARVELD1, MID1IP1, CDH3, ATOSB, ZDHHC7, SURF1, MACROD1, GDF15, TGFBI, SLC67A1, RAB3D, HLA-A, UBE2L6, PHC2, LHFPL2, AKAP8L, ANXA9, CSNK1D, DPP7, HDHD3, VPS18, GPR108, UBE2I, PXN, RHOV
Column: 1752-0509-4-170-S7.XLS-C_ChIP-chip-Path_4

Genes (93): CTNND2, CTSF, MVP, ST3GAL1, SERHL2, BAK1, UBXN6, RAB26, EPAS1, CNP, KRT80, LAMB2, ZFYVE19, WDR13, RASD1, SERPINB1, UPK1A, DDIT4, FBXO6, ZNF467, B3GALT4, CDKN2C, LMCD1, SAT2, ZNF296, BCL2L1, HACL2, FAM53B, PPL, DHRS3, SPAG4, TRAFD1, TRAF4, BMF, CLDN9, PKIG, JDP2, FRAT1, IRF9, AJUBA, MXD4, TBC1D2, ANKRD35, REG4, ZBTB46, NYNRIN, SREBF1, CERK, IRF7, GRB7, SCN1B, KRT7, SCNN1A, MB, GPER1, ANG, IFI27, DYNLRB2, CASP9, FZD2, ABCG1, GLDN, TP53INP2, OASL, RTL5, TSPAN1, ERBB2, PLLP, COL9A2, LYPD1, SH2D3A, CAMK2G, DBP, TSC22D3, NDRG1, IL1R1, CYP4B1, EFNA1, TENT5B, FAM43A, SOX9, HILPDA, KHNYN, CSRNP1, ITPKC, IFI35, OAS1, RND1, KIAA1217, TNFAIP2, VAMP5, GPRC5C, ELF3
Column: 1752-0509-4-170-S7.XLS-C_ChIP-chip-Path_5

Genes (79): HSPH1, DTL, NAA15, NOP58, HIF1A, STC2, FREM2, CDH26, CXCL12, TRMT10C, SLC26A2, HELLS, RGPD8, ZNF680, SGK3, ABCE1, CENPU, NRIP1, FOS, PKIB, THSD4, B3GALNT1, DDX21, FIGNL1, THNSL1, HCK, CA2, HSP90AA1, POLR1B, ESCO1, WASHC4, SLC22A5, SYTL4, E2F7, CA12, CCNE2, KLK11, TWNK, CDCA7, ZNF600, ABHD2, AMMECR1, PAICS, MSH2, MYC, PPAT, USP15, PMAIP1, HEY2, NUP35, PLOD2, TIPARP, NIFK, NPY1R, GALNT4, SGK1, CDC6, KIF11, SFXN2, MLH3, DNAJC2, CAND1, G2E3, CSE1L, CEBPZ, IGFBP4, DEPTOR, RLN2, TIPIN, AMD1, SIGLEC15, NOLC1, RERG, ATAD2, ZFP1, POC1B, DNAJB14, CHML, OXR1
Column: 1752-0509-4-170-S7.XLS-D_Combine-Path_1

Genes (130): MCM6, SIAH2, TNPO1, SLC39A6, SEH1L, NETO2, ZBTB38, CTPS1, ANP32E, SLC25A40, TCF19, RIOK2, NSD2, ALG6, BARD1, TNFRSF10C, RFWD3, SUZ12, CCNA2, TCERG1, ASF1B, FKBP5, TMPO, SCAF11, SP3, NEK4, FNDC3A, TPD52L1, METAP2, AGR2, AFF1, UCHL5, FBXO5, NUP160, GFRA1, FANCI, C2CD5, PPIF, NIP7, MCM4, TGFA, TBPL1, RSRC1, RRM2, MELK, TFF1, MASTL, CENPI, EXOSC9, GMNN, IDH3A, EXOC5, RET, STARD13, SHCBP1, PDE7A, RNF138, DDAH1, FKBP4, HPRT1, SOX3, MSH6, CBX3, RRM1, EIF1AX, KIF2A, PSIP1, CCDC14, ANLN, CHUK, UBE2T, NUP54, RFC4, AP3M1, SLC7A1, ELF1, TTF2, SLC16A7, SLC6A14, SAXO6, CTNNAL1, HADH, LRR1, AP1S3, NDC80, SUPT16H, FHL1, SMARCA5, NMD3, TYMS, HMGB2, RB1, TFRC, SCAMP1, XPOT, NRCAM, YWHAH, DEK, NCAPH, LRRFIP2, RAD54B, PUS1, KNTC1, PRPS2, MCM3, PCP4, CSTF3, POLA1, PTBP3, SRP72, NUP155, DHFR, ZNF430, OSMR, RFC3, HSPD1, MYO5C, GPX8, GMFB, GPD2, CENPH, LMNB1, POLA2, PBK, HACD2, VRK2, FANCL, SCYL2, TOP2A, PDS5B
Column: 1752-0509-4-170-S7.XLS-D_Combine-Path_2

Genes (198): GLO1, SLC25A24, PPID, CBX5, MAPK9, CUL4B, EIF5B, VPS37A, UNG, ZNF239, MCM2, DDX20, PIGW, NT5C3A, EIF5, UGCG, GEM, ASCC3, SLBP, SYNCRIP, CNOT8, E2F6, TCP1, SUCLA2, DNAJC9, MTR, DCK, TMX1, CCNB2, ATP6V1C1, CSPG5, MPHOSPH10, SRSF7, CCT5, WWP1, EMC2, BAG5, GPATCH4, SENP1, STK26, ZNF12, DDX46, GPHN, MYEF2, HNRNPH2, VPS35, RNGTT, DCLRE1B, CDCA5, XBP1, ARID4B, BAZ2B, CYCS, RINT1, MAP4K3, UBE2V2, ZMPSTE24, BCAS2, MRPL3, WDR3, FXR1, NAE1, TPBG, ANK3, SEC63, FYTTD1, TAF9, ZC3H15, GART, RB1CC1, SSB, RAPH1, ELP2, NGLY1, FEN1, PLCB1, AGPAT5, DLD, DNAJA1, HSPA8, PRPF18, LDHA, MBOAT1, RSL1D1, LIG1, MRPL39, UBA2, DDX10, TRPS1, NXT2, IFRD1, RAD23B, GMPS, CSNK1G3, ADD3, ARMC1, MIS12, MED13, ZC3H14, BAZ1B, ZNG1A, USP8, NCKAP1, ACAP2, GPALPP1, RPE, GEMIN5, RHOBTB3, ZC3H8, UCK2, DSCAM, MACF1, MYOF, EEF1E1, MTHFD1, NPM1, PARP2, PKMYT1, GTPBP4, YBX1, DKC1, BRI3BP, GNA13, PRKAR2B, SLC38A2, PPP3CA, RAD21, NUDT21, RFC5, RACGAP1, DNMT1, UBQLN1, ZNF33B, TWSG1, FANCA, API5, IVNS1ABP, TBK1, HNRNPA2B1, NUP153, RAB18, UGDH, MOB4, MYCBP, CCDC47, MRPS10, SERBP1, PPP1CB, UBXN4, GBE1, MFN1, SYAP1, ABHD3, MCM7, PRC1, HDAC2, TCEA1, ZMYND11, PDCD4, FADS1, SNX5, ZNF184, SLC30A6, SSR1, FBXO30, PPP2CA, SHLD2, KIF5B, SLC7A2, CTR9, SRSF2, TMEM123, LRPPRC, GRHL1, CALM1, PNPLA8, IARS1, PPP4R3A, ZWINT, ADAT1, NAP1L1, SMC1A, PJA2, SPAG5, ATF1, DLG3, TRA2B, RBM39, HNRNPH1, CHD9, THAP12, SETX, NUP88, GET1, DHX15, AGFG1, DCBLD2, FH
Column: 1752-0509-4-170-S7.XLS-D_Combine-Path_3

Paper: PMC3012048
